Paper: PMC4995597
Source: Rummagene, which extracts columns of genes from supplementary tables. Genes are given as human symbols even where the study used another organism, and not in the table's order.

Column: NIHMS809086-supplement-1.xls-Xeno_only_mutations-Gene
Caption: and the most downregulated genes were associated with extracellular matrix organization and cell adhesion (**Supplemental information**)
Genes (27): PIN1 EEF1D CAB39L ZNF534 MYBPC1 OR51Q1 NEUROD4 RNF213 ALPK1 SLC16A10 DLG5 SEMA5B BMX ZAN OPTC AUTS2 FPGS SLU7 MR1 BIRC6 PIWIL3 KHDC1L SLC14A2 CDHR5 PCNX1 SLAMF7 WDR19
